Paper: PMC12841448
Gene lists read by software from the paper's tables and supplementary files (Rummagene). Names were converted to human gene symbols, whatever the organism studied; row order is not kept.

Column: ijms-27-00947.nxml-Table_9-Metz_ID
Genes (14): ABL1, AURKA, CAMK2D, CDK2, DYRK4, GSK3B, MINK1, NTRK2, PIM2, PRKAA1, PRKG1, SGK1, SRC, TNK2
